Source: Rummagene, which extracts columns of genes from supplementary tables. Genes are given as human symbols even where the study used another organism, and not in the table's order.

Genes (10): HNF4A IL6 NR1I3 PPARA PPARD RXRB RXRG STAT3 TNF VDR
Column: fphar-09-00367.nxml--Discovery_set
Caption: Table **3**  Odds ratios (ORs) and 95% confidence interval (CI) for grade 3–4 vs. grade 0–2 cumulative gastrointestinal toxicity in the discovery (n = 247 mCRC patients) and replication (n = 167 mCRC patients) cohort according to gene polymorphisms (SNPs)GenesHNF4ANR1I3PPARAPPARDRXRGRXRBVDRTNFSTAT3INFGIL6

Paper: PMC5908896
